Paper: PMC10996668 (part 7 of 7)
Source: Rummagene, which extracts columns of genes from supplementary tables. Genes are given as human symbols even where the study used another organism, and not in the table's order.

Column: media-18.xlsx-SuppTable15j_L5RORBPCP4RPRM-Gene
Genes (303): ABCA3, ABCB1, ABLIM2, ABR, ACTR2, ADCY9, ADGRL1, AEBP2, AFF3, AGAP1, AKAP8L, ANKRD30BL, ANKRD36B, ANKRD36C, ANKUB1, ARGLU1, ARHGAP20, ARHGAP22, ARHGEF28, ARL15, ARL17B, ARSJ, ASIC2, ATP2B4, BAALC, BASP1, BCL2, BCL2L14, BEX3, BEX4, BNIP3L, BRINP3, CA10, CACNA1A, CACNA1B, CACNA1C, CACNA2D3, CALM1, CALM2, CALM3, CAMK1D, CAMK2A, CAMK2G, CCBE1, CCDC3, CCDC85A, CCDC92, CCNI, CDHR3, CELF4, CELF5, CEP112, CERS4, CGGBP1, CHST9, CLEC16A, CLIP2, CMIP, CNTN5, COBL, COL12A1, COL21A1, COL26A1, CRLF3, CSMD2, CTIF, CTNNA3, DAB1, DAPK1, DDX17, DDX5, DGKB, DGKG, DIRAS2, DLG2, DLGAP2, DNAH14, DNAH6, DPYD, DSCAML1, DST, DTNA, EHMT1, EIF1, ELAVL3, ENOX1, EPB41, EPHA3, EPHA6, ETV1, ETV5, EXT1, FAM135B, FAM13A, FAM3C, FBXW7, FGF1, FILIP1L, FLRT2, FOXP2, FRMD4A, GABBR2, GABRA1, GABRB1, GALNT18, GAP43, GHR, GLS, GOLM2, GPC5, GPC6, GRIA1, GRIN1, GUCY1A2, GULP1, HDAC9, HHIP, HIVEP2, HIVEP3, HSD17B12, IDS, IL1RAPL2, IL7, INPP4B, IPCEF1, IQCJ-SCHIP1, KCNC2, KCND2, KCND3, KCNQ2, KCNT2, KCTD16, KIF13A, KIRREL3, KLHL29, KSR2, L3MBTL4, LARGE1, LDLRAD4, LINC02210-CRHR1, LMF1, LMO4, LRRC4C, LRRTM3, LRTM1, MACF1, MACROD2, MAK, MAN1C1, MAPK10, MCF2L2, MCTP1, MGST1, MICAL3, MLLT3, MSRA, MT-CO2, MT-ND3, MT-ND4, MTCP1, MTERF1, MTUS2, MYT1L, NAV1, NCALD, NCAM2, NMNAT2, NOVA1, NREP, NRGN, NRN1, NRSN1, NSD2, NTM, OLFM1, OPCML, OPRM1, P2RY14, PACRG, PCDH11X, PCDH11Y, PCDH15, PCP4, PDE10A, PDE5A, PDXDC1, PFN2, PGBD5, PHLDB2, PI4KA, PIK3R1, PKIA, PLXNA4, PNISR, PNPLA7, PPFIBP1, PPP1R16B, PPP2R2C, PPP2R5C, PRKAG2, PRKG1, PRSS51, PRUNE2, PTGR1, PTMA, PTPRK, PTPRN2, RAB11A, RAB11FIP3, RAD9A, RAP1GAP2, RAPH1, RBFOX3, REDIC1, RGS4, RGS6, RHBDL3, RIPOR2, ROBO2, RPA3, RPH3A, RPP38, RPS6KA2, RPS6KA5, RUNX2, RYR2, SCAPER, SDK1, SELENOW, SEPTIN7, SEZ6L, SGSM1, SH3PXD2A, SHANK2, SHC3, SHISA9, SIPA1L3, SLC22A24, SLC22A25, SLC23A2, SLC35F3, SLC39A11, SLC44A5, SLC5A4, SLCO3A1, SLIT1, SLIT3, SMURF1, SMYD3, SNAP91, SNED1, SNX32, SORBS2, SORCS3, SOX5, SPHKAP, SPIDR, SPRED1, SPRED2, SPTAN1, SPTBN4, SRRM3, SRSF7, SSBP3, ST6GAL2, STMN1, STMN2, STRADB, STX8, SUSD4, SV2B, SYN3, TCHP, TFDP2, THY1, TMEM108, TMEM132D, TMSB10, TMTC1, TNRC6A, TNRC6B, TOMM20, TOP6BL, TRMT9B, TSHZ2, TTC7B, TTN, TUBA1B, UBE3A, UGP2, UPF3A, UST, VPS53, VWC2, WNK2, WSB1, WWOX, XYLT1, ZER1, ZFR2, ZFYVE28, ZNF675, ZNF780B

Column: media-18.xlsx-SuppTable15k_L5FEZF2PCP4ROBO3-Gene
Genes (265): ABCB1, ABLIM2, ACSL4, ADAM12, ADAMTS19, ADAMTSL1, ADARB2, ADCY2, ADGRV1, AK5, AKAP7, AKAP8L, ANGPTL1, ANKRD30BL, ANKRD36B, ANKUB1, ARHGAP32, ASAP1, ASH1L, ASTN2, ASXL3, ATP2B1, ATP2B4, ATP8A1, BACH2, BASP1, BCL2, BCL2L14, BMP2K, C10orf90, CACNA1A, CACNA2D3, CALCRL, CAMK1D, CAMK2D, CAMK2G, CCDC14, CCNI, CCNY, CD36, CDC14B, CDH11, CDH12, CDH6, CDH8, CDK14, CGGBP1, CHN1, CHRM3, CHSY3, CLIP2, CLSTN3, CNTN5, CNTNAP5, CPNE4, CRYM, CSGALNACT1, CTDSPL, CTNNA3, CXXC4, DCC, DIRAS2, DOCK4, DPP10, DPY19L1, DST, EEF2K, EIF4A2, ELAVL3, ELAVL4, ENSA, EPHA6, ERBB4, ERC2, ETV1, ETV5, FAR2, FAT1, FBXL20, FBXW7, FGF1, FILIP1L, FMN2, FOXP2, FRAS1, GABRA1, GALNTL6, GAREM1, GLRB, GLS, GMDS, GNAQ, GOLM2, GPSM2, GREM2, GRIA1, GRIA4, GRID2, GRIK1, GRIN1, GRM8, GSK3B, GSTA4, HIVEP2, HOMER1, HOOK2, HS3ST4, HS6ST3, HSD17B12, HTR2C, ICA1L, IL7, IMMP2L, INSR, IQCJ-SCHIP1, JAKMIP2, KCNB2, KCNC2, KCNIP1, KCNIP4, KCNT2, KCTD8, KHDRBS2, KIAA1217, KIF21A, KIF26B, KIRREL3, LDB2, LHFPL2, LHFPL3, LONRF1, LRFN5, LRP1B, LRRFIP1, LRRTM3, LRRTM4, LUZP2, MAK, MAN1A1, MAPK10, MGAT4C, MGST1, MKLN1, MMD2, MPHOSPH8, MPP7, MT-CO3, N4BP2L2, NCK2, NCKAP5, NELL1, NLGN1, NLGN4X, NPSR1, NREP, NRG1, NXPH1, NXPH2, OLA1, OLFM3, OPRM1, P2RY14, PALM2AKAP2, PAPPA, PBX1, PCDH15, PCDH17, PCP4, PDE5A, PDE7A, PDXDC1, PHIP, PHLDB2, PIGL, PITPNC1, PLAGL1, PLCB1, PLCL1, PLCL2, PRKCE, PRKCZ, PRMT2, PRR16, PRRC2C, PSPC1, PTGR1, PTPN13, PTPN5, PTPRK, PTPRR, R3HDM2, RAB11A, RALGPS2, RASA1, RPA3, RPS6KA3, SAMD3, SATB1, SATB2, SDK1, SELENOW, SEMA3E, SEMA5B, SEPTIN7, SGCD, SKAP2, SLC1A2, SLC24A2, SLC24A3, SLC36A1, SLC44A5, SLC5A4, SLC8A1, SLC9C1, SMURF1, SNCA, SORCS1, SORCS2, SORL1, SPIDR, SPRED1, SPRED2, SRGAP2B, SRGAP3, SRRM3, ST6GAL2, STAT4, STRADB, STRBP, STXBP5L, SUPT3H, SV2B, SYN3, TAFA1, TAFA2, TASP1, TCHP, THADA, TLE4, TLL1, TMEM14A, TMEM178A, TNR, TOX, TPT1, TRHDE, TRIM2, TSBP1, TSC22D1, TSHR, TSLIG1, TTC19, TTN, TUBA1B, UBE3A, UMAD1, UNC5D, VWC2L, WSB1, ZFC3H1, ZNF207, ZNF385B, ZNF385D, ZNF704, ZNF91

Column: media-18.xlsx-SuppTable15l_L56THEMIS-Gene
Genes (170): ABCB1, ADCY9, AGAP1, AK5, AKAP8L, AMPH, ANKRD30BL, ANKRD36B, ANKRD36C, ANKUB1, ARHGAP15, ARHGAP20, ARHGEF28, ARL17B, ATXN1, BAALC, BACE2, BASP1, CA10, CACNA1B, CADPS, CALM1, CALM2, CALN1, CCDC3, CCDC85A, CCDC92, CCK, CCNH, CERS4, CGGBP1, CHST9, CLIP2, CNTN5, CNTNAP4, CREG2, CRLF3, CTNNA3, DGKB, DGKG, DLC1, EDIL3, EPHA3, ETV5, EXT1, FILIP1L, FLRT2, FOXP2, FZD3, GABRA1, GABRG3, GALNTL6, GAP43, GPC6, GPR158, GRIA1, GRIK4, GRK3, GRM7, HIVEP2, HSD17B12, IL1RAPL2, IL7, JAK2, KCNAB1, KCNB2, KCNH5, KIAA1549L, KIF5C, KSR2, LARGE1, LMO4, LRRTM3, LRTM1, MAK, MAN1A1, MAST4, MCTP1, MDGA2, MGST1, MSRA, MT-ATP6, MT-CO1, MT-CO3, MT-ND1, MT-ND3, MTERF1, NCALD, NCAM2, NFIA, NOVA1, NRG1, NRGN, NRN1, NRSN1, NRXN3, NTRK2, OLFM1, OLFM3, OPRM1, OSBPL3, OSBPL6, OTOGL, P2RY14, PCDH10, PCDH11X, PCDH11Y, PDE10A, PDE5A, PDZD2, PFN2, PIK3R1, PKIA, PLCB1, PLXDC2, POU6F2, PPM1E, PRKG1, PRUNE2, PTCHD4, PTPRN2, RAB11A, RAD9A, RARB, RBFOX3, REDIC1, RGS4, RGS7, RIMS1, ROBO1, ROBO2, RORB, RPL37A, RPS6KA2, RUNX2, SELENOW, SEMA3A, SEPTIN7, SEZ6L, SGSM1, SIPA1L3, SKIC3, SLC35F3, SLC44A5, SLC5A4, SLIT3, SNED1, SORCS1, SPOCK3, SPRED1, SPRED2, SRRM3, ST6GAL2, STRADB, SV2B, SYN3, TAFA2, TENM3, TFDP2, THY1, TMEM108, TMEM132D, TMSB10, TRMT9B, TTN, TUBA1B, UBE2E3, UBE3A, UNC5D, ZMAT4

Column: media-18.xlsx-SuppTable15m_L6THEMISNTNG2-Gene
Genes (307): ABCB1, ABHD2, ABLIM1, ABR, ACTR2, ADCY2, ADGRL1, ADGRL2, ADRA1B, AEBP2, AFF2, AGAP1, AK5, AKAP8L, ALCAM, ANKRD30BL, ANKS1B, ANKUB1, ARPP19, ART3, ATP5F1E, ATXN1, BACE2, BACH2, BASP1, BCL2L14, BMPER, BRINP3, CACHD1, CACNA1B, CALM1, CALM2, CALN1, CAMK2A, CAMK2N1, CCDC141, CCDC171, CCDC191, CCDC3, CCDC85A, CCDC92, CCK, CCNH, CCNI, CCSER1, CDC14B, CDC40, CDH11, CDH12, CDH2, CERS4, CGGBP1, CHST9, CLIP2, CLSTN2, CNTN5, CNTN6, CNTNAP3B, COBL, CREB5, CREG2, CTNNA3, CUX2, DACH1, DGKB, DGKG, DGKI, DRC2, DYNLL1, EEF1A1, EEIG2, EFNA5, ELMO1, ENC1, ENO4, ENSA, EPHA4, ERBB4, ETV5, FAU, FBXW8, FGF13, FILIP1L, FLRT2, FTH1, FUT9, GABRG3, GALNT14, GALNTL6, GAP43, GAREM1, GARNL3, GFRA1, GLCCI1, GLG1, GMDS, GNAQ, GPC5, GPM6B, GRIA1, GRM7, GSTCD, HCN1, HECW1, HIVEP2, HPSE2, HSD17B12, IL7, KANTR, KCNC2, KCTD1, KIF13A, KLHL28, KSR2, LDB2, LGI1, LHFPL2, LINGO2, LRFN2, LRMDA, LRP1B, LRRTM3, LRRTM4, MACROD2, MAGI1, MAK, MAML3, MAN1A2, MAN1C1, MAP2K1, MAPK14, MARCHF1, MAST4, MCHR2, MCTP2, MDGA2, MGAT4C, MGAT5B, MGST1, MROH1, MT-ND3, MT-ND4, MTFR1, MYO1B, NACA, NCALD, NELL1, NFAT5, NFIA, NLK, NOS1AP, NOVA1, NPTX1, NR3C1, NRXN3, NTNG1, NUMB, OLFM1, OPCML, OSBPL3, OSBPL6, P2RY14, PCDH7, PCNT, PDE10A, PDE3B, PDE5A, PDZD2, PHACTR1, PHIP, PID1, PIK3R1, PLCB1, PLCL2, PLD5, POSTN, PPFIBP1, PPM1L, PRELID2, PRICKLE1, PRKCB, PRKCE, PRKD1, PRKG1, PTPRD, PTPRR, PTPRT, R3HDM2, RAB11A, RAPH1, RASAL2, RBMS1, REDIC1, RERG, RETREG1, RFC3, RFTN1, RIMS1, RIMS2, RNF111, RNF150, ROBO2, RPH3A, RPL10, RPL11, RPL12, RPL13A, RPL14, RPL19, RPL21, RPL22, RPL23, RPL23A, RPL24, RPL26, RPL27A, RPL28, RPL31, RPL32, RPL37, RPL37A, RPL38, RPL41, RPL5, RPL6, RPL7, RPL7A, RPLP1, RPLP2, RPS15, RPS18, RPS20, RPS21, RPS24, RPS25, RPS27, RPS27A, RPS4X, RPS6, RPS6KA5, RPS8, RUNX2, SEPTIN11, SETBP1, SEZ6L, SGCD, SGSM1, SHC3, SLC26A4, SLC35F3, SLC5A4, SLC8A1, SMG6, SMYD3, SNTB1, SORBS2, SPARCL1, SPOCK3, SPRED1, SPRED2, SRPK1, SRRM4, ST8SIA3, STK32B, STMN2, STPG2, STRADB, STRBP, SYN3, SYNDIG1, SYNE1, SYNJ2, SYT16, TAGLN3, TASP1, TCF25, TFDP2, THRB, TLL1, TMEM179, TMEM59L, TMSB10, TMTC1, TNR, TNRC6B, TOMM7, TPT1, TRIM44, TRIM9, TRPS1, TSLIG1, TTN, UBE3A, UBE4B, USP33, USP47, VPS13D, VWA3A, VWC2, WSB1, WWC1, ZBTB16, ZDHHC14, ZER1, ZFHX2, ZNF385D, ZNF804B

Column: media-18.xlsx-SuppTable15n_L66bFEZF2SYT6SEMA3-Gene
Genes (244): ABCB1, ADAMTS19, ADAMTSL1, ADGRL2, ANKRD17, ANKRD30BL, ANKRD36B, ANKRD36C, ANKUB1, ARL17B, ASIC2, ASTN2, ATP2B1, ATRNL1, ATXN1, BAALC, BASP1, BCL2L14, BPTF, CACNA1A, CACNA1B, CADPS2, CALM1, CALM2, CALN1, CAMK4, CCBE1, CCNY, CCSER1, CDH10, CDH18, CDH8, CDHR3, CEP126, CGGBP1, CHL1, CHN1, CHST9, CHSY3, CMSS1, CNTN4, COL11A1, COL24A1, CPNE8, CRLF3, CSGALNACT1, CSMD2, CSMD3, CTIF, CTNNA3, DAB1, DACH1, DCLK1, DGKG, DLG1, DNAJC6, DTNA, EFNA5, ELMO1, ELOVL6, ENTREP2, EPB41L2, EPHA5, ERBB4, ETV5, FBXW7, FCHSD2, FILIP1L, FLRT2, FMNL2, FOXP2, FSTL5, GABRA1, GABRB2, GALNT13, GALNTL6, GAP43, GHR, GLS, GPC5, GPM6B, GRIN1, GSE1, HCN1, HIVEP2, HOMER1, HPCAL1, HS6ST3, HSD17B12, IL7, IMMP2L, INPP4B, IQCJ-SCHIP1, ITGA8, ITPR2, KANTR, KAZN, KCND2, KCNH5, KCNH7, KCNK1, KCTD1, KCTD16, KCTD8, KHDRBS3, KIAA1549L, KIF5C, LDB2, LDLRAD4, LONRF1, LRMDA, LRRC8B, LRRTM3, LRRTM4, LUZP2, MAGI1, MAK, MAN1A1, MAN1C1, MAST3, MCF2L2, MDGA2, MED13L, MEIS2, MGST1, MICAL3, MPPED2, MT-ATP6, MT-CO2, MT-ND3, MT-ND4, NCALD, NCAM2, NECAB1, NELL1, NETO1, NFIA, NFIB, NLGN1, NLK, NOVA1, NPAS3, NR3C1, NRXN3, NTM, NUMB, OLFM3, P2RY14, PAK5, PARP8, PCDH17, PCDH7, PCSK5, PDE10A, PDE4B, PDE4D, PDE5A, PDZRN4, PEX5L, PHYHIPL, PIAS1, PID1, PIK3R1, PLCB1, PLCL1, PLCL2, PNPLA7, PPP1R12A, PPP3CA, PRICKLE1, PTPN14, PTPRD, PTPRG, PTPRT, RAB11A, RAD9A, RALYL, RAPH1, RASA2, RASGRF2, RFX3, RGS6, RHBDL3, RIMS1, RIPOR2, RNF130, ROCK2, RPH3A, RPL38, RPS27, RUNX1, SCAI, SEMA3E, SEMA5A, SEMA5B, SEPTIN7, SGK1, SGSM1, SH3RF1, SHC3, SIK2, SIK3, SIMC1, SIPA1L1, SLC12A2, SLC16A7, SLC1A2, SLC8A1, SLIT3, SNCA, SORCS1, SPRED1, SPRED2, ST6GAL2, ST6GALNAC5, STRADB, STRBP, SV2B, SYNJ2, SYNPO2, TANC2, TASP1, TCF4, TEAD1, TFDP2, THRB, TMEFF2, TOX, TRIM9, TRPM3, TTN, UBE3A, UNC5C, UTRN, VSNL1, WIPF3, WSB1, WWOX, ZBTB7C, ZER1, ZFHX3, ZFYVE28, ZNF385B, ZNF804B

Column: media-19.xlsx-SuppTable16b_InhRHIvCtrl-Gene
Genes (109): ABCB1, ADAMTS19, ADARB2, AFF3, AGPAT4, ALK, ANKRD26, ANKRD30BL, ANKRD36B, ANKRD36C, ANKRD55, ANKUB1, ARL17B, ARL4C, ASIC2, ATP1B1, BACH1, BCL2L14, BEX4, CACNA1B, CALM1, CALM2, CAMK2N1, CCDC85A, CCDC88A, CCK, CDH12, CDH9, CELF4, CNTN5, COBL, COL25A1, CRH, CRLF3, CSMD3, CTNNA3, CXCL14, DSCAM, EEF1A1, ELAVL2, ENO4, ENSA, ERBB4, EYS, FGF1, FILIP1L, FTL, FXYD6, GABRB1, GABRG3, GALNT17, GALNTL6, GRIA1, GRIA4, GTF2IRD1, HSP90AB1, KAZN, LRP8, MACROD2, MCF2L2, METAP1D, MICAL3, MSI2, MT-ATP6, MT-CYB, MYO16, MYT1L, NETO2, PCDH9, PDE5A, PDXDC1, PKNOX2, PNISR, PNPLA7, PRKCA, PTGR1, RAB11A, RASA1, REDIC1, RGS12, RNF130, RPL10, RPL13, RPL37A, RPL6, RPS27, RPS28, RPS6KA2, SCG2, SEC62, SEPTIN7, SHC3, SHISA9, SLC35F4, SLIT2, SPRED1, SPRED2, STRADB, STXBP5L, SYN3, SYNE1, THSD7A, THY1, TTN, UBE3A, UNC5D, VIP, WWOX, ZPBP

Column: media-19.xlsx-SuppTable16d_InhCTEvRHI-Gene
Genes (8): ANKRD36B, ARL17B, MT-CO1, MT-CO2, MT-ND3, MT-ND4, RPL37A, THSD7A

Column: media-19.xlsx-SuppTable16e_InhCTERHIvCtrl-Gene
Genes (117): ABCB1, ADAMTS19, ADARB2, AFF3, ALK, ANKRD30BL, ANKRD36B, ANKRD36C, ANKUB1, ARL4C, ASIC2, ATP1B1, BACH1, BCL2L14, CACNA1A, CACNA1B, CALM1, CAMK2N1, CCDC88A, CCK, CDH12, CDH9, CDR2, CELF4, CGGBP1, CNTN5, COBL, CRH, CRLF3, CSMD3, CTNNA3, CXCL14, DSCAM, ELAVL3, ENO4, ENSA, ERBB4, EYS, FGF1, FILIP1L, FRMD4A, FTL, FXYD6, GABRG3, GALNT17, GALNTL6, GARNL3, GNAL, GPSM2, GRIA1, GRIA4, GTF2IRD1, HIVEP3, HMGN1, IFNGR2, IL7, KAZN, LRP8, LRRC4C, MACF1, MACROD2, MAK, MCF2L2, METAP1D, MICAL3, MSI2, MT-ATP6, MT-CO1, MT-CO2, MT-CYB, MT-ND1, MT-ND3, MYO16, MYT1L, NETO2, PCDH9, PDE1A, PDE5A, PDXDC1, PHACTR1, PKNOX2, PNISR, PRKCA, PTGR1, RAB11A, RASA1, REDIC1, RGS12, RNF130, RORA, RPL6, RPS27, RPS28, RPS6KA2, SCAPER, SCG2, SEC62, SEPTIN7, SHISA9, SLC35F4, SLCO3A1, SLIT2, SPRED1, SPRED2, SRRM3, STRADB, STXBP5L, SYN3, SYNE1, THSD7A, THY1, TTN, UBE3A, UNC5D, WSB1, WWOX, ZPBP

Column: media-19.xlsx-SuppTable16f_CALB2ADARB2-Gene
Genes (157): ABCB1, ABLIM1, ADARB2, AFF3, AGAP1, ANKRD30BL, ANKRD36, ANKRD36B, ANKRD36C, ANKUB1, AP1S2, ARHGAP26, ARHGAP28, ARL4C, ASIC2, ATP1B1, ATP2B1, ATP6V0E2, BACH1, BCL2L14, BEX3, BEX4, BTG1, CACNA1A, CACNA1B, CACNA1C, CACNG2, CALM1, CALM2, CAMK2N1, CC2D2A, CCDC141, CCDC88A, CCK, CCNI, CDR2, CELF4, CGGBP1, CHST15, CNR1, CRH, CRLF3, CSMD1, CTNNA3, CXCL14, DENND2A, DSCAML1, ELAVL3, ENO4, ENSA, FAM3C, FBXL13, FILIP1L, FRMD4A, FTO, FXYD6, GABRA1, GALNT17, GARNL3, GPSM2, GRIA1, GRIA4, GRID2, GTF2IRD1, HIVEP3, HMGN1, HOOK2, HSP90AB1, IFNGR2, IL7, KAZN, KCNJ3, KCNQ5, KLHL28, L3MBTL4, LRP1B, LRRTM4, LYRM2, MACF1, MACROD2, MAGI1, MAK, METAP1D, MICAL3, MT-ATP6, MT-CO1, MT-CYB, MT-ND1, MT-ND3, MTCP1, MYT1L, NAV3, NRXN3, PCDH9, PDE5A, PDXDC1, PDZRN3, PHACTR1, PLCB1, PNISR, PNPLA7, PRKN, PTGR1, PTMA, PTPRN2, RAB11A, RASA1, REDIC1, REEP5, RGS12, RNF130, RORA, RPL10, RPL13, RPL13A, RPL15, RPL18, RPL18A, RPL21, RPL28, RPL30, RPL34, RPL6, RPS23, RPS25, RPS27, RPS28, RPS6KA2, RPSA, SARAF, SCAPER, SCG2, SEC62, SELENOW, SEZ6L2, SGCE, SHOC1, SLC24A2, SPIDR, SRRM3, ST8SIA5, STRADB, STXBP5L, SYN2, SYN3, SYNE1, TAC3, THY1, TMEM232, TNRC6A, TPST1, TTN, UBE3A, VIP, WSB1, WWOX, ZPBP

Column: media-19.xlsx-SuppTable16g_PVALB-Gene
Genes (229): ABCB1, ABLIM2, ABR, ADAMTS17, ADCY2, ADCY8, ADCY9, ADGRL3, AFF3, AGBL4, AGPAT4, AHR, ANGPT2, ANKRD30BL, ANKRD36, ANKRD36B, ANKRD36C, ANKS1B, ANKUB1, ARGLU1, ARL4C, ASIC2, ASTN2, ATP1B1, ATP2B2, ATP8A2, BACH1, BCL2L14, CACNA1A, CACNA1B, CACNA1C, CADM1, CALM1, CAMK1D, CAMK2N1, CAMTA1, CCDC85A, CCDC88A, CCNH, CCNI, CDH12, CDH7, CDK14, CELF4, CGGBP1, CLEC16A, CNTN4, CNTN5, CNTNAP2, CPED1, CPQ, CRACD, CRLF3, CSGALNACT1, CSMD2, CSMD3, CTIF, CTNNA3, CTSL, CUX1, DAPK1, DDX5, DIP2C, DLGAP2, DMD, DOCK3, DOCK9, DOK6, DPP10, DSCAM, DYNC2H1, EDIL3, EHBP1, ELAVL3, ENO4, EPB41, EPHA6, ERC1, ERC2, ETV5, EYS, FAM227B, FGF1, FILIP1L, FLRT2, FRMD4A, FRY, FSIP2, FTL, GABRB1, GABRG3, GALNT13, GALNT17, GALNTL6, GARNL3, GNAL, GPSM2, GRIA1, GRID1, GRIK2, GRIN1, GRM3, GTF2IRD1, HECW1, HIVEP3, HMGN1, HOOK2, HS6ST3, HSD17B12, HUNK, IFNGR2, IGF1R, IGSF21, IL7, ITPR1, KAZN, KCNH1, KCNQ3, KIAA1217, KLHL28, KLHL29, KSR2, LDB2, LDLRAD4, LINC02210-CRHR1, LRFN5, LRP8, LRRC4C, LRRN2, MACF1, MACROD2, MAK, MCF2L2, MICAL3, MSI2, MT-CO1, MT-CO3, MTCP1, MTSS1, MYO16, MYRFL, MYT1L, NEBL, NFASC, NKAIN2, NMNAT2, NRXN3, OPRD1, P2RY14, PACRG, PAPPA, PCDH7, PCDH9, PDE10A, PDE5A, PITPNC1, PKNOX2, PKP4, PLCB1, PLPPR1, PRSS51, PTGR1, PTPN13, PTPRG, PTPRN2, RAB11A, RAB3IP, RAD9A, RALGPS1, RAP1GAP2, RASGRF2, RBFOX3, RDX, REDIC1, ROBO2, RORA, RPA3, RPS6KA2, RPS6KA5, RPTOR, RYR2, SCAPER, SCN9A, SEC62, SEPTIN7, SFMBT2, SHC3, SHISA6, SHISA9, SLC35F4, SLC3A1, SLIT1, SLIT2, SMYD3, SNAP91, SOX5, SPIDR, SPRED1, SPRED2, SPTBN4, SRRM3, SRSF7, SSBP2, STARD9, STRADB, STXBP5, STXBP5L, SYN3, SYNE1, TAC1, TCHP, TCIM, TFDP2, TMPRSS11D, TNRC6B, TRERF1, TSPAN9, TTN, UBE3A, UNC5D, VPS13D, WSB1, WWOX, XYLT1, ZFPM2, ZFYVE28, ZMYND8, ZNF536, ZPBP

Column: media-19.xlsx-SuppTable16h_ADARB2LAMP5-Gene
Genes (202): ADAMTSL3, ADARB2, AFF3, AGPAT4, ALK, ANKRD30BL, ANKRD36, ANKRD36B, ANKRD36C, ANKRD44, ANKRD55, ANKS1B, ANKUB1, AP1S2, ARID1B, ARL17B, ARL4C, ATP1B1, ATXN1, B3GALT2, BACH1, BCL2L14, BEX3, BEX4, BLTP1, CACNA1A, CACNA1B, CACNA2D3, CACNG2, CACNG3, CALM1, CALM2, CAMK1D, CBLN4, CCDC88A, CCK, CDH18, CDHR3, CDR2, CELF2, CELF4, CLIP2, CNTNAP5, COBL, CRH, CRLF3, CSMD1, CSMD2, CTNNA3, CXCL14, DCLK1, DHRSX, DLG2, DLGAP1, DLGAP2, DNAAF9, DSCAM, DSCAML1, DTNB, EHBP1, ELAVL3, ENSA, FBXL13, FGF1, FILIP1L, FMN1, FMN2, FOXP1, FRAS1, FRMD4A, FTL, FTO, FXYD6, GABRA1, GAD1, GAD2, GALNT17, GARNL3, GOLIM4, GOLM2, GPSM2, GRIA1, GRID2, GRIK1, GTF2IRD1, H3-3B, HDDC2, HMGN1, HSP90AA1, HSP90AB1, ITM2B, JAKMIP2, KAZN, KCNIP4, KCNQ3, KIRREL3, KIT, KSR2, LARGE1, LINGO2, LRRN2, LSAMP, LTBP1, LYRM2, MACF1, MACROD2, MCF2L2, METAP1D, MICAL3, MMD2, MRTFA, MSI2, MSRA, MT-ATP6, MT-CO1, MT-CO2, MT-CYB, MT-ND1, MT-ND3, MTUS2, MYRIP, MYT1L, NALCN, NALF1, NFIA, NLGN1, NR3C2, NRG3, NRXN3, NTM, NXPH2, OPCML, OPHN1, OTUD7A, P2RY14, PBX1, PCSK2, PDE5A, PDXDC1, PDZRN3, PHACTR1, PKNOX2, PLCB1, PNPLA7, PPFIBP1, PRELID2, PRKCA, PRKN, PTGR1, PTMA, RAB11A, RALGPS1, RASA1, RBFOX1, RBMS3, REDIC1, RELN, RFX7, RGS7, RNF130, RORA, RPL10, RPL15, RPL28, RPL6, RPS27, RPS28, RPS6KA2, RYR2, SARAF, SCAPER, SCG2, SEC62, SELENOW, SEPTIN7, SLC24A2, SLC25A48, SLC8A1, SLCO3A1, SPIDR, SRRM3, STMN2, STRADB, STXBP5L, SYN2, SYN3, SYNE1, TCIM, TENM2, TENM4, TIAM1, TIAM2, TNRC6A, TNRC6B, TRPC3, TTN, UBE3A, UNC13C, WSB1, ZBTB20, ZMYND8, ZPBP

Column: media-19.xlsx-SuppTable16i_SST-Gene
Genes (150): ADAMTS19, ADAMTSL1, ADAMTSL3, ADCY2, AHR, ALCAM, ANKRD30BL, ANKRD36B, ANKRD36C, ANKRD55, ASTN2, ATP1B1, ATP2B1, BACH1, BCL11A, CACNA1A, CACNA1B, CACNB2, CALM1, CAMK2N1, CCDC88A, CDH10, CDH12, CDH13, CDH8, CDH9, CELF4, CHRM3, CNTN3, CNTN5, CNTNAP2, CNTNAP5, COL25A1, CTNNA3, CUX2, DAB1, DCC, DGKG, DMD, DPP6, DTNA, ELL2, ENOX1, ENSA, EPHA6, ETV5, EXT1, EYA4, EYS, FAM110B, FBN2, FILIP1L, FRMD4A, FSTL5, FTL, FXYD6, GABRG3, GALNT14, GALNTL6, GRID2, GRIP1, GRM7, HDAC4, HDAC9, IMMP2L, ITPR2, KCNQ5, KCTD8, KHDRBS3, KIRREL3, L3MBTL4, LDLRAD4, LINGO2, LPAR1, LRFN5, LRP8, LRRTM3, MAN1A1, MCUB, MPHOSPH8, MT-ATP6, MT-CO2, MT-CO3, MT-ND1, MYT1L, NCAM2, NEGR1, NETO2, NKAIN2, NKTR, NLGN1, NOS1AP, NRXN1, NXPH2, OSBPL3, PARD3, PCSK5, PDE1A, PDE4B, PDE4D, PDE5A, PDZRN4, PEX5L, PIP5K1B, PITPNC1, PNISR, PRKCE, PRKG1, PTPRO, RAB11A, RAB3IP, RAD9A, RASAL2, RASGRF2, RCAN2, RGS6, RNPC3, RPH3A, SAMD5, SEPTIN7, SERINC5, SGCZ, SHC3, SIPA1L1, SLC24A2, SLC24A4, SLIT2, SMARCA2, SMYD3, SNTG1, SOX5, SPHKAP, SPRED1, SPRED2, SST, STARD9, STXBP5L, TAFA2, THSD7A, TMEFF2, TMEM132D, TMSB4X, TRHDE, UBE3A, VWC2, WWOX, ZBTB20, ZMAT4, ZNF385D, ZNF536

Column: media-19.xlsx-SuppTable16j_RELNCNR1-Gene
Genes (363): ABCB5, ABLIM1, ABLIM2, ABLIM3, ABR, ADAMTS19, ADGRB3, ADGRL3, AFDN, AGPAT4, ANKRD30BL, ANKRD36, ANKRD36B, ANKRD36C, ANKS1B, ANKUB1, AP1S2, ARFGEF3, ARGLU1, ARHGEF12, ARID1B, ARL15, ARL17B, ARL4C, ARL6IP1, ARL6IP5, ASCC3, ASIC2, ATP1B1, ATP6V0E2, ATP8A1, ATP8A2, AUH, BACH1, BCL11B, BCL2L14, BEX2, BEX3, BEX4, BTG1, C1QTNF7, CABP1, CACNA1C, CACNA1D, CACNB2, CACNG2, CADM1, CADM2, CADPS, CALM1, CAMK2A, CASK, CC2D2A, CCDC171, CCDC3, CCDC92, CCK, CD81, CDH13, CDH18, CDH20, CDHR3, CDK14, CDKAL1, CDR2, CELF2, CELF4, CERS6, CGGBP1, CHD6, CHRNA7, CLIP2, CMIP, CNKSR2, CNR1, CNTN5, CNTNAP2, CNTNAP5, COBL, CORO2B, CRACD, CREBBP, CRH, CRLF3, CTIF, CTNNA2, CUX1, CXCL14, DCC, DCHS2, DENND2A, DHRSX, DHX36, DIP2C, DLC1, DLG2, DLGAP1, DMD, DNM3, DOCK4, DOCK9, DPP6, DSCAM, DSCAML1, DTNA, DTNB, DYNC1H1, DYNC2H1, EIF1B, ELAVL3, ENSA, EPHA5, EPHA6, ERC1, ERLEC1, FAM120B, FAM227B, FBXO16, FBXO42, FGF13, FILIP1L, FRMD4A, FRY, FSIP2, FTL, FTO, FUT8, FXYD6, FYN, GABRA1, GABRB1, GAD1, GALNT17, GARNL3, GLIS1, GMDS, GPSM2, GREB1L, GRIA3, GRID2, GTF2IRD1, H3-3B, HCN1, HCRTR2, HDAC8, HECTD4, HECW1, HIVEP3, HOOK2, HPSE2, HS3ST5, HSP90AA1, HSP90AB1, HTR1E, IFNGR2, INSR, ITM2B, JAKMIP2, JAZF1, KAZN, KCND2, KCND3, KCNH7, KCNIP1, KCNIP4, KCNQ5, KIF2A, KIF3A, KIRREL3, KIZ, KLHL28, KSR2, L3MBTL4, LHFPL3, LINGO2, LRBA, LRFN2, LRFN5, LRRC4C, LRRC7, LYRM2, MACF1, MACROD2, MAGI1, MAGI2, MAK, MAML2, MAML3, MAP1LC3B, MAPK1, MAPK10, MARCHF1, MBP, MCF2L2, MCFD2, MDGA2, MGST3, MICAL3, MIPOL1, MSRA, MT-ATP6, MT-CO1, MT-CO2, MT-CYB, MT-ND1, MT-ND2, MT-ND3, MTCP1, MYO16, NALF1, NAV3, NBEA, NEGR1, NFASC, NHS, NLGN1, NPAS2, NR3C2, NRG3, NRXN3, NTM, NTRK3, OCIAD1, OPCML, OSBP2, OTUD7A, PARD3, PCDH7, PDE5A, PDSS2, PDZRN3, PELI2, PGRMC1, PHACTR1, PHF21A, PKNOX2, PLCB1, PLCB4, PLCXD3, PLPPR1, PNOC, PNPLA7, PPFIBP1, PPP2R2B, PPP2R5C, PRKCA, PRKD1, PRR16, PRSS51, PTGR1, PTMA, PTPRO, PTPRT, RAB11A, RAB11FIP3, RAB37, RASA1, RCN2, REDIC1, RERE, RFX7, RICTOR, RNF130, ROBO1, RORA, RPL10, RPL13, RPL13A, RPL15, RPL18A, RPL28, RPL6, RPS19, RPS25, RPS27, RPS28, RPS6KA2, RPSA, RPTOR, RUNX1T1, SARAF, SCAMP1, SCAPER, SCG2, SCG5, SDK2, SEC62, SELENOW, SERINC1, SGCD, SH3D19, SHC3, SHISA6, SHTN1, SIPA1L3, SLC25A48, SLC35F4, SLC41A2, SLC44A5, SLC9A9, SLIT3, SMARCA2, SMYD3, SNCA, SNTG1, SNX29, SON, SORBS2, SPRED2, SPTBN4, SRRM3, SSH2, ST6GALNAC3, ST6GALNAC5, STMN2, STOX2, STRADB, STXBP1, STXBP5, SYN2, SYN3, SYNC, SYNE1, TAF3, TANC2, TBC1D32, TCF4, TENM3, TENM4, THY1, TIMP3, TMEM132C, TMOD1, TMTC1, TNR, TNRC6B, TOMM20, TPTEP2-CSNK1E, TRERF1, TRHDE, TTN, TULP4, UBAC2, UBE2E2, UBE2G2, UBE3A, UBE3D, UBE4B, UNC5C, VPS13D, VWC2, WSB1, WWOX, XKR6, ZEB1, ZEB2, ZHX3, ZMYND11, ZNF302, ZNF385D, ZNF609, ZNF704, ZPBP

Column: media-19.xlsx-SuppTable16k_PVALBSCUBEPTPRK-Gene
Genes (339): ABCA10, ABI2, ABLIM2, ABLIM3, ABR, ADAM12, ADAMTS5, ADCY9, AFF3, AGAP1, ALCAM, ANK1, ANKRD30BL, ANKRD36B, ANKRD36C, ANKS1A, ANKS1B, ANKUB1, ARGLU1, ARHGAP18, ARHGAP20, ARHGAP24, ARHGAP26, ARL4C, ARL6IP5, ATP1B1, ATP6V0E2, ATP6V1A, ATP8A2, ATRNL1, BCL2L14, BEX2, BEX3, BEX4, BPTF, BRINP1, BTBD8, C8orf34, CACNA1A, CACNA1B, CACNA1C, CACNG2, CADM1, CALM1, CALM2, CALM3, CAMK2A, CAMK4, CASK, CCDC85A, CCNI, CDH12, CDH20, CDKAL1, CELF4, CGGBP1, CHCHD10, CHRM3, CLEC16A, CLIP2, CLSTN2, CNTN4, CNTNAP3B, CNTNAP5, COL12A1, COL21A1, COX20, COX7C, COXFA4, CPEB3, CRH, CRLF3, CSMD2, CTIF, CTNNA3, CTNND2, CYCS, DAB1, DAPK1, DDX24, DECR1, DENND1A, DENND2A, DENND5B, DIP2C, DLG2, DLGAP2, DLGAP4, DNM3, DOCK3, DOCK9, DSCAML1, DTNB, DYNC1I1, EID1, EIF1, EIF1B, ENO2, ENO4, ENSA, EPB41, EPHA3, EPHA6, ERC1, ESRRG, EXOC2, EYS, FBXW7, FGF1, FHIT, FILIP1L, FLNB, FRY, FTL, GABBR2, GABRA1, GABRD, GALNT13, GALNT17, GAP43, GARNL3, GLG1, GPR137C, GPX4, GRID1, GRIK1, GRK3, GRM3, GSTCD, GTF2IRD1, GUCY1A2, HLCS, HMGN1, HS3ST4, HSD17B12, HSP90AA1, HSP90AB1, HTR1E, IFNGR2, IGF1R, IL1RAPL2, IL7, INPP4A, INSR, IPO5, IQCJ-SCHIP1, ISCU, ITGA8, ITM2B, JAKMIP2, KALRN, KAZN, KCND3, KCNH1, KCNQ3, KCNT1, KIAA1217, KLHL28, KLHL29, KSR2, LARGE1, LDLRAD4, LINGO2, LMO4, LRP2BP, LUZP2, MACF1, MACROD2, MAF, MAK, MAMLD1, MAP1B, MAP1LC3A, MAP7, MAP9, MCF2L2, MDH1, MED13, METAP1D, MICAL3, MPC1, MSI2, MT-ATP6, MT-CO1, MT-CO2, MT-CO3, MT-CYB, MTCP1, MTSS1, MYT1L, NALF1, NAV2, NBEA, NCAM1, NETO2, NFIC, NLGN1, NMNAT2, NMT2, NOS1AP, NRG3, OAZ1, OLFM1, OLFM3, OPCML, OSBP2, OTUD7A, P2RY14, PACRG, PAPPA, PDE1C, PDE5A, PDXDC1, PEBP1, PHACTR1, PKNOX2, PLXNA4, PPP2R2B, PRKN, PTCHD4, PTGR1, PTHLH, PTPN13, PTPRN2, PTPRT, PVALB, RAB11A, RAB11FIP3, RALYL, RAP1GAP2, RAPH1, RASA1, RDX, REDIC1, RERE, RFX3, RFX7, RGS6, RND3, RNF130, RPL13, RPL28, RPL30, RPL5, RPL6, RPL9, RPS15, RPS27, RPS28, RPS6KA2, RPS6KA5, RYR1, SARAF, SCG2, SCN1B, SCN9A, SEC62, SELENOW, SEPTIN7, SEZ6L, SFMBT2, SGCD, SH3RF3, SHANK2, SHC3, SHOC1, SIPA1L3, SLC24A3, SLC3A1, SLC8A1, SMYD3, SNAP91, SNTG1, SORBS2, SOX5, SPARCL1, SPCS2, SPRED1, SPRED2, SPTBN4, SRCIN1, SREBF2, SRP14, SRRM3, SSBP2, ST6GALNAC3, ST6GALNAC5, STMN2, STRADB, STXBP5L, SUMF1, SUSD4, SYN2, SYN3, TAFA5, TEAD1, TENM4, TFDP2, THY1, TLN2, TMEM178B, TMEM196, TNRC18, TNRC6B, TRAF3IP2, TRERF1, TRIO, TRPC4, TSC22D1, TSPAN5, TSPAN9, TTC7B, TTN, UBAC2, UBASH3B, UBE2H, UBE3A, UBE3C, UBE4B, UBR1, UNC5D, UQCR10, UQCRB, UQCRH, USP9Y, VAMP2, VGF, WASF3, WWOX, XKR4, XKR6, ZDHHC14, ZFYVE28, ZMYND8, ZNF536, ZNF609, ZNF638, ZNF804B, ZPBP

Column: media-19.xlsx-SuppTable16l_NOS1TOX-Gene
Genes (488): ABCB1, ABLIM2, ABLIM3, ABR, ADAM10, ADAM12, ADARB2, ADGRL1, AFF3, AGAP1, AGBL4, AGPAT4, AHR, AKAP6, AKAP8L, AMMECR1, ANGPT2, ANK1, ANKRD10, ANKRD26, ANKRD30BL, ANKRD36, ANKRD36B, ANKRD36C, ANKRD55, ANKUB1, AP1S2, APLP2, APP, ARGLU1, ARL17B, ARL4C, ARL6IP1, ARL6IP5, ARRB1, ASTN2, ATP13A3, ATP1B1, ATP2A2, ATP5PF, ATP6AP2, ATP6V0E2, ATP6V1G1, ATXN7L1, B3GALT2, BACH1, BCL2L14, BCR, BEX1, BEX2, BEX3, BEX4, BLTP1, BMPER, BNIP3L, BTBD8, BTBD9, C1QTNF7, C8orf34, CA1, CA8, CABLES1, CACNA1A, CACNA1B, CACNA1C, CACNA1D, CACNG3, CADM1, CALM1, CALM2, CALM3, CALY, CAMK1D, CAMK1G, CAMK2N2, CAPZB, CC2D2A, CCBE1, CCDC92, CCK, CDH13, CDH4, CDHR3, CDKL1, CDR2, CELF4, CERS4, CGGBP1, CHSY3, CLIP2, CLSTN2, CNTNAP2, CNTNAP5, COBL, COLQ, CORO2B, COX20, COXFA4, CPEB2, CPQ, CRB1, CRLF3, CSMD1, CSMD2, CTIF, CTNNA3, CUX2, CYSTM1, CYTH1, DAPK1, DDX5, DHRSX, DIP2C, DIPK1A, DLGAP2, DNAAF9, DNM2, DOCK3, DPP10, DPY19L1, DSCAM, DSCAML1, DUSP16, DYNC1I1, EHBP1, EID1, EIF1, EIF1AX, EIF1B, EIF4A2, ELAVL3, ENO2, ENSA, EPHA4, EPHA6, EPN2, ETNK1, EVL, EXOC2, EYA4, FAIM2, FAM120B, FAM171A1, FAM171B, FAM228B, FBXL7, FGF1, FILIP1L, FMN2, FMNL2, FOXP1, FSIP2, FTL, FXR1, FXYD6, GABRA1, GABRG3, GAD2, GALNT14, GARNL3, GLCCI1, GLS, GLT8D2, GNG4, GNG7, GOLIM4, GPR137C, GPRASP1, GPSM2, GPX4, GRIA1, GRIA3, GRIK1, GRIK4, GRIN3A, GRK3, GRM3, GRM5, GSE1, GTF2IRD1, H3-3B, HAT1, HCRTR2, HDDC2, HECW1, HHIP, HIVEP3, HMGN1, HS3ST4, HSD17B12, HSP90AA1, HSP90AB1, HSPA4L, ICA1, ID2, IDS, IFNGR2, IGSF11, IGSF8, IL6ST, IL7, IQCJ-SCHIP1, ITGA8, ITGB1, ITM2B, ITM2C, KALRN, KANTR, KAZN, KCNC2, KCND3, KCNH5, KCNH7, KCNIP4, KCNN3, KCNQ3, KCTD1, KDM4B, KIF1A, KIF3A, KIF5A, KIRREL3, KIT, KITLG, KLHL28, KLHL29, KSR2, KTN1, KYAT1, LAMP5, LANCL1, LARGE1, LEPROTL1, LINC02210-CRHR1, LINGO2, LMF1, LONRF2, LPGAT1, LRBA, LRRFIP2, LRRN2, LRRTM4, LUZP2, LYRM2, MACF1, MACROD2, MAGI1, MAGI2, MAK, MAN1C1, MAP1B, MAP1LC3B, MARK4, MBP, MCFD2, ME3, METAP1D, MFF, MGLL, MICAL3, MSI2, MSRA, MT-CO1, MT-CO2, MT-CYB, MT-ND1, MTCP1, MYB, MYO16, MYRFL, MYRIP, MYT1L, NALCN, NALF1, NAP1L5, NAV2, NBEA, NECAB1, NETO2, NFASC, NKTR, NLGN1, NRXN3, NTRK3, NXPH2, OAZ1, OPCML, OPN5, OTUD7A, P4HA3, PACRG, PACS2, PAPPA, PAPSS2, PARD3, PCBP3, PCDH7, PCDH9, PCSK1N, PCSK2, PDCD6IP, PDE10A, PDE5A, PDXDC1, PEG3, PGAP1, PGM2L1, PGRMC1, PHACTR1, PJA2, PKNOX2, PLAGL1, PLD5, PLEKHA1, PLXNA2, PLXNA4, PNISR, PNPLA7, PPFIBP1, PPM1A, PPM1K, PPP2R3A, PRELID2, PRKACB, PRKN, PRNP, PTEN, PTGR1, PTMA, PTPN4, PTPRB, PTPRN2, PURA, RAB11A, RAB11FIP3, RAB3C, RAB3IP, RAD21, RAD9A, RALGPS1, RALYL, RAPH1, RARRES1, RASA1, RBFOX1, RBFOX3, RCN2, REDIC1, RERE, RFX4, RGS20, RHD, RIMS1, RND3, RNF111, RNF130, RNMT, ROBO1, ROBO2, ROR1, RORA, RPA3, RPH3A, RPL10, RPL13, RPL15, RPL6, RPP38, RPS2, RPS27, RPS28, RPS6KA2, RPSA, RSPO3, RTL9, RTN4, RUNX1T1, RYR2, SARAF, SCAI, SCAPER, SCMH1, SCN2B, SCN9A, SCOC, SDK1, SEC62, SELENOW, SEPTIN7, SERINC1, SEZ6L2, SFRP1, SFRP4, SGCE, SGSM1, SH3D19, SHANK2, SHOC1, SLC16A7, SLC24A2, SLC35F4, SLC3A1, SLC44A5, SLC4A10, SLC8A1, SLCO3A1, SLCO5A1, SLF1, SMG6, SNRK, SNTG1, SORBS1, SORCS1, SOX6, SPCS2, SPIDR, SPRED1, SPRED2, SRRM3, SRSF7, SSH2, STMN2, STRADB, STXBP5L, SUFU, SUMF1, SUSD4, SYN2, SYN3, SYNE1, SYT11, TAC1, TASP1, TAX1BP1, TBL1XR1, TCF4, TCIM, TENM2, TENM3, TENM4, TEX15, TFDP2, THY1, TLN2, TMEFF2, TMEM132C, TMEM179, TMPRSS11D, TMSB4X, TNRC18, TNRC6A, TNRC6B, TOM1L1, TOMM20, TOX2, TPST1, TRAF3IP2, TRANK1, TRPC4AP, TSLIG1, TSPAN9, TTC19, TTLL7, TTN, UBE2D3, UBE3A, UNC13C, VAMP2, VPS53, VSNL1, WDR59, WSB1, WWOX, YPEL3, YWHAG, ZBTB20, ZDHHC14, ZER1, ZMYND8, ZNF124, ZNF248, ZNF302, ZNF532, ZNF586, ZNF609, ZNF638, ZNF804B, ZPBP
